Paper: PMC12642428 (part 2 of 4)
Gene lists read by software from the paper's tables and supplementary files (Rummagene). Names were converted to human gene symbols, whatever the organism studied; row order is not kept.

Column: media-5.xlsx-DEGs-2311_siNT125_vs_siVDR125
Genes (1857): ABAT ABCA6 ABCA8 ABCG2 ABHD17C ABHD2 ABHD5 ABI2 ABLIM3 ABRACL ABRAXAS2 ABT1 ACAA2 ACKR3 ACOT7 ACSS1 ACTA2 ACTBL2 ACTN1 ACTN4 ACVR2B ADAM10 ADAMTS14 ADAMTS4 ADAMTS5 ADAMTSL1 ADAMTSL5 ADAP2 ADGRB1 ADGRG1 ADGRL2 ADGRL3 ADHFE1 ADORA2B ADPRH ADPRHL1 ADRA2A ADRA2C ADRB2 AEBP2 AFAP1L2 AGFG2 AGTPBP1 AHCY AHI1 AHNAK2 AIDA AIRIM AK5 AKAP13 AKAP19 AKAP6 AKR1B1 AKR1B10 ALG3 ALKBH3 ALPK3 ALX1 AMER1 AMOTL2 AMPD3 ANGEL2 ANGPT1 ANGPTL4 ANKFN1 ANKH ANKMY2 ANKRD1 ANKRD18B ANKRD44 ANKRD46 ANLN ANO4 ANPEP ANXA2R AP4E1 APBB1IP APC APCDD1L APOL1 APPL2 AQP11 ARC AREG ARHGAP10 ARHGAP18 ARHGAP19 ARHGAP20 ARHGAP22 ARHGAP24 ARHGAP25 ARHGAP9 ARHGEF28 ARHGEF3 ARID3B ARID5A ARL10 ARL2 ARL4D ARMC9 ARMCX4 ARPC1B ARSI ASAP3 ASB13 ASNS ASPNAT ATAD2 ATCAY ATF7 ATG2B ATG4C ATG4D ATOSB ATP11A ATP13A1 ATP2B4 ATP6V1A ATP8B4 ATP9A AURKA AVIL AVPI1 B3GNT2 B4GALNT1 B4GAT1 B9D2 BAG3 BAMBI BANK1 BARD1 BAZ1B BAZ2A BBOF1 BBS10 BBS12 BCAT1 BCL10 BCL2 BCL2L12 BDKRB1 BDNF BEND7 BEST3 BIRC3 BIRC5 BIVM BLCAP BLM BLMH BMF BMP4 BMP6 BMPER BNC2 BOC BORCS6 BRIP1 BRWD3 BSCL2 BST1 BTN2A2 BTN3A2 BUB1B BZW1 C11orf71 C11orf87 C11orf91 C11orf96 C12orf56 C12orf60 C13orf46 C15orf61 C17orf58 C18orf32 C1GALT1 C1QTNF5 C1R C1orf174 C1orf21 C2CD2 C2CD2L C3AR1 C3orf80 C4orf46 C6orf120 C8orf88 C9orf40 CABLES1 CALB2 CALCRL CALHM2 CAMK1G CAMKK1 CARD16 CARD9 CARMIL1 CARNMT1 CASK CASP1 CASP4 CASS4 CASTOR1 CASTOR2 CAV1 CAVIN2 CBLB CCDC102A CCDC102B CCDC121 CCDC122 CCDC134 CCDC146 CCDC17 CCDC184 CCDC191 CCDC40 CCDC6 CCDC68 CCDC71L CCDC80 CCDC85B CCDC85C CCL2 CCM2 CCN2 CCN3 CCN4 CCNA2 CCNB1 CCNB2 CCND2 CCNF CCNY CCR1 CCRL2 CD109 CD163L1 CD200 CD22 CD274 CD36 CD44 CD72 CD9 CDA CDAN1 CDC20 CDC27 CDC34 CDC42EP2 CDC42EP3 CDC42EP4 CDC45 CDC6 CDCA2 CDCA3 CDCA5 CDCA7 CDCA8 CDH10 CDH2 CDH24 CDH6 CDHR3 CDK1 CDK16 CDK19 CDK20 CDK6 CDKN1B CDKN2AIP CDKN2B CDKN2C CDKN3 CDO1 CDR2L CEACAM19 CEBPB CEBPD CEBPG CELSR2 CEMIP CEMIP2 CEND1 CENPH CENPM CENPV CEP55 CEP68 CEP89 CFAP20DC CFAP54 CFAP70 CGNL1 CHAC1 CHIC1 CHPT1 CHRM2 CHRNA9 CHST11 CHST2 CHST7 CIAO2A CIC CIP2A CKAP2L CLBA1 CLCF1 CLDN1 CLDN11 CLDN12 CLIC6 CLIP2 CLIP3 CLSPN CMC2 CMC4 CNIH3 CNN1 CNTN3 CNTNAP1 COBLL1 COL10A1 COL13A1 COL14A1 COL16A1 COL24A1 COL27A1 COL5A3 COL6A3 COL7A1 COL8A1 COLEC12 COMMD7 COMP COPS8 CORIN CORO2B CORO6 COX11 COX7C COXFA4L2 CPA4 CPE CPM CPNE3 CPNE7 CPPED1 CRACR2B CREB3L2 CREB5 CREBL2 CRELD1 CRIP1 CRISPLD2 CRYL1 CSF1 CSF1R CSNK1D CTSC CTSL CUBN CXCL16 CXCL8 CYGB CYP1B1 CYP24A1 CYP26B1 CYP2U1 CYP3A5 CYP3A7 CYS1 CYTH1 CYTH3 DAAM1 DACH2 DACT1 DACT3 DCBLD2 DCDC2 DCP2 DCSTAMP DDAH1 DDIAS DDIT4 DDX19A DENND2D DENND3 DENND4B DENND4C DENND6A DEPDC1 DEPTOR DGCR2 DGKI DHRS3 DHX33 DIAPH3 DKK1 DLGAP5 DLX2 DMD DMTN DNAH5 DNAI3 DNAJB1 DNAJB14 DNAJC16 DNAJC19 DNAJC22 DNALI1 DOCK10 DOCK4 DOCK6 DOK6 DPAGT1 DPF3 DPM2 DPP4 DPP9 DPY19L3 DPYD DPYSL2 DPYSL3 DRAM2 DRAXIN DRC9 DSCC1 DSP DTL DTNB DTWD2 DTX4 DUSP1 DUSP18 DUSP2 DUSP3 DUSP5 DUSP7 DYNC1H1 DYNC2H1 DYNLT5 DZANK1 E2F1 E2F7 E2F8 ECM2 EDEM1 EDEM3 EDN1 EEF1AKMT4 EEIG1 EEPD1 EFHD1 EFL1 EFR3A EFS EGR3 EGR4 EHBP1 EHD3 EHD4 EID2B EIF1AD EIF4EBP2 ELAPOR2 ELFN2 ELK4 ELL2 ELOVL6 EML1 EML4 EML5 ENC1 ENO2 ENOX1 ENTPD4 ENTPD7 EPAS1 EPB41L4B EPHA4 EPHA7 EPHX2 EPOR EPSTI1 ERBB3 ERCC4 ERCC6L ERCC8 ERI1 ERICH1 ERV3-1 ESCO2 ESM1 ESYT2 ETV1 EVI2A EVI2B EXO1 EXOSC6 EXPH5 EXTL3 F2R F2RL1 F2RL2 FABP3 FABP4 FABP5 FADS3 FAIM2 FAM117A FAM117B FAM124A FAM133B FAM135A FAM171A2 FAM187A FAM222B FAM227A FAM78B FAM8A1 FANCD2 FAT3 FBLN2 FBN1 FBXL18 FBXL3 FBXL7 FBXO21 FBXO41 FBXO44 FBXO45 FBXO5 FBXW7 FBXW9 FCER1G FCHSD1 FCMR FERMT3 FES FGD4 FGD6 FGF14 FGF2 FGF9 FGFBP3 FHDC1 FHOD3 FJX1 FLG FLNB FLVCR2 FMN1 FMNL3 FMO5 FNIP2 FOLR3 FOS FOSB FOSL1 FOSL2 FOXC1 FOXC2 FOXF1 FOXK1 FOXL1 FOXM1 FOXO1 FOXP1 FRMD4B FRMD5 FRMPD3 FRMPD4 FRYL FSD1 FSIP1 FST FZD1 FZD2 FZD4 FZD7 G3BP2 GABARAPL1 GABRE GADD45A GADD45B GALNT15 GALNT18 GALNT3 GALNT6 GATA2 GATA6 GATAD2A GBP1 GBP4 GCLC GCNT3 GCNT4 GDE1 GDF15 GDF6 GDPD5 GEM GFOD2 GFPT2 GHR GINS1 GINS2 GINS3 GINS4 GIPC1 GJB2 GK GKAP1 GLA GLCCI1 GLDC GLI1 GLS GLYAT GMFB GMIP GNA12 GNA14 GNAQ GNPNAT1 GOPC GPC6 GPN1 GPR137B GPR137C GPR157 GPR183 GPR3 GPRC5A GPRC5B GPRIN1 GPX8 GREM2 GRIN2A GRK2 GSAP GSDME GSTM5 GSTO1 GSX2 GTSE1 GXYLT1 H2BC12 H2BC21 HASPIN HCN2 HDAC11 HDAC7 HDAC9 HDLBP HECTD1 HECW2 HELLS HELZ2 HEMK2 HERPUD1 HES1 HEY1 HGF HHEX HHIP HINT3 HIVEP3 HJURP HLTF HLX HMGB2 HMOX1 HNMT HOMEZ HOXA10 HOXA5 HOXA9 HOXB2 HOXB3 HOXB4 HOXB5 HOXD3 HOXD8 HPCAL1 HPS3 HRCT1 HRH1 HS3ST3A1 HS3ST3B1 HSD11B1 HSD17B6 HSPA4L HSPB8 HTATIP2 HTR1D HTRA4 HUNK HYCC1 ICA1L ICOSLG ID2 IER5 IER5L IFI44 IFI44L IFIT1 IFIT2 IFIT5 IFT122 IFT88 IGDCC4 IGF1R IGF2BP3 IGF2R IGFBP3 IGFBP6 IGFL3 IKBKE IKBKG IL11 IL13RA2 IL19 IL1B IL1RAP IL21R IL4R IL6 IL6ST IL7R IMPA2 IMPDH1 INF2 INHBA INHBB INPP4B INPP5A INPP5B INSC INSYN1 INSYN2B INTS6L IPCEF1 IQCH IQCJ-SCHIP1 IQCK IQGAP1 IQGAP2 IQGAP3 IQSEC2 IRAG1 IRAK2 IRF1 IRS2 ITGA11 ITGA2 ITGA4 ITGA5 ITGA6 ITGB5 ITGBL1 ITIH3 ITPKA ITPKC ITPR1 ITPR3 IVNS1ABP JAG1 JAM2 JDP2 JMY JUNB JUP KANTR KATNAL1 KATNB1 KBTBD6 KBTBD8 KCNC4 KCND2 KCND3 KCNE4 KCNJ15 KCNJ2 KCNK2 KCNK6 KCNMB4 KCNS2 KCNS3 KCTD15 KCTD16 KIAA1217 KIAA1549L KIAA1755 KIAA1958 KIF11 KIF13A KIF13B KIF15 KIF18A KIF18B KIF20A KIF23 KIF2C KIF3B KIF4A KIRREL3 KIT KITLG KLF10 KLF11 KLF13 KLF4 KLF5 KLHDC1 KLHL15 KLHL29 KLHL5 KLHL8 KLLN KMT5A KNL1 KNSTRN KPNB1 KRAS KRT14 KRT15 KRT18 KRT34 KRTAP4-8 KYNU L2HGDH L3HYPDH LACC1 LACTB2 LAMA4 LAMB3 LAMC2 LAMP2 LASP1NB LBH LBR LCA5 LCE2A LCE2B LCE2C LCOR LDLRAP1 LGALS9 LGR4 LHCGR LHX9 LIF LIFR LIG3 LIMS2 LINS1 LMAN2L LMCD1 LMNB1 LMNB2 LMNTD1 LMOD1 LONRF1 LONRF2 LOX LOXL3 LOXL4 LPAR3 LPAR6 LPCAT2 LPXN LRFN3 LRP11 LRP5 LRRC1 LRRC15 LRRC17 LRRC23 LRRC25 LRRC42 LRRC73 LRRC75B LRRC8A LRRC8B LRRC8D LRRD1 LRRN3 LSM11 LTBP1 LURAP1L LYNX1 LYPD1 LYRM9 LYST LZTS1 MACC1 MAD2L1 MAFB MAFF MAIP1 MALL MALSU1 MAMDC2 MAML3 MAN1A2 MAN1C1 MAN2A1 MANBAL MANF MANSC1 MAP3K13 MAP3K14 MAP3K15 MAP3K5 MAP3K7CL MAP3K8 MAP4K2 MAP6 MAPRE1 MASP1 MAST4 MATCAP1 MATN2 MB21D2 MBNL2 MCAM MCC MCM10 MCTP1 MCU MDFIC MECOM MED11 MED16 MED30 MEIS1 MELTF MEN1 MEST METTL21A MEX3B MFAP5 MFHAS1 MFSD2A MGARP MGLL MGRN1 MIDN MILR1 MINDY2 MINDY4 MIPEP MIPOL1 MIS12 MIS18A MKLN1 MKNK1 MKRN1 MKX MLKL MLLT11 MLPH MMP1 MMP10 MMP12 MMP14 MMP16 MMP27 MMP3 MN1 MNS1 MOGS MORN1 MOSMO MOXD1 MPND MPP7 MPZ MR1 MRAP2 MRGPRF MROH8 MRPL49 MSH6 MSN MSRB3 MST1 MTARC2 MTCL1 MTCP1 MTHFD2 MTHFD2L MTMR9 MXD4 MYBL1 MYBL2 MYC MYCL MYLIP MYO1D MYO5B MYO7A MYOCD MYOZ2 MYPN NABP1 NACC1 NADK2 NALCN NANOS1 NAPG NAV1 NAV2 NBPF3 NCAPD2 NCAPG NCAPG2 NCAPH NCEH1 NCKAP5 NCR3LG1 NDC80 NDFIP2 NDRG4 NDST3 NDUFB5 NECAB1 NECTIN1 NEDD1 NEDD4 NEGR1 NEIL3 NEK2 NEO1 NES NET1 NEURL1B NEXN NFIL3 NFKBID NFKBIZ NFYB NGF NHLRC2 NHS NHSL3 NIN NINJ1 NIPAL4 NIPSNAP2 NKIRAS2 NKX3-1 NLRC5 NLRP1 NOL4L NOTCH1 NPAS4 NPC1 NPHP4 NPM2 NPM3 NPR1 NPR3 NPTX1 NPTXR NPY1R NR4A1 NR4A3 NREP NRG1 NRIP1 NRP1 NRP2 NRROS NRXN3 NSDHL NTF3 NTN1 NTSR1 NUDT21 NUF2 NUFIP2 NUP58 NUSAP1 NXNL2 NYNRIN OAF ODAD2 ODF2L OGFRL1 OIP5 OLFM2 OLFML2A OLFML2B OLR1 OPCML OPN3 ORAI1 ORAI2 ORAI3 OSGEPL1 OSR2 OSTF1 OSTM1 OTUD1 P2RX4 P3H2 P3H4 P4HA3 PACSIN3 PADI2 PAFAH1B1 PAFAH2 PAGR1 PALLD PALM PALS1 PANO1 PANX2 PAPPA2 PARD6G PARP4 PARP8 PAWR PBDC1 PBK PBRM1 PC PCDH19 PCDH9 PCDHB16 PCDHB9 PCDHGA1 PCDHGB4 PCDHGC4 PCK2 PCLAF PCSK9 PCYT1A PDCD4 PDE3A PDE4B PDE4DIP PDE5A PDGFA PDGFC PDGFRL PDIA5 PDIK1L PDLIM1 PDLIM2 PDP2 PDZD7 PELI1 PEMT PER2 PER3 PFKFB4 PFN2 PGA5 PGBD4 PGM2L1 PHF10 PHF6 PHGDH PHLDA1 PHLDB2 PHTF2 PHYHIP PHYKPL PIDD1 PIERCE1 PIERCE2 PIGA PIGV PIK3CD PIK3R1 PIM1 PIMREG PIP5K1A PIP5K1C PIPOX PITPNC1 PITPNM2 PITX2 PKD2 PKIA PKMYT1 PKN2 PKN3 PLAC9 PLAG1 PLAT PLAU PLB1 PLCE1 PLEK2 PLEKHA7 PLEKHG2 PLEKHG4B PLEKHH1 PLEKHH2 PLEKHN1 PLEKHO2 PLK1 PLK2 PLK4 PLOD2 PLPP4 PLXNA1 PM20D2 PMAIP1 PMP22 PNP PNPLA3 POC1A PODXL POLQ POLR1G POLR2M POLR3G POMT2 POPDC3 POT1 POU2F2 PPARA PPARGC1B PPM1D PPME1 PPP1R14C PPP1R3B PPP1R3C PPP2R1B PPP3CA PRC1 PRELID3A PREX1 PRKCD PRKD1 PRLR PRMT9 PRPH2 PRPS1 PRR11 PRR5 PRR5L PRRT4 PRRX1 PRRX2 PRSS3 PRXL2A PSAT1 PSD3 PSIP1 PSKH1 PSMG4 PSPH PTCH1 PTCHD4 PTGDS PTGER2 PTGER4 PTGES PTGIR PTGS1 PTN PTPN22 PTPRB PTPRE PTPRF PTPRQ PTPRR PTTG2 PTX3 PVR PWWP3B QNG1 QPCTL QRFP QSER1 R3HDM2 RAB11FIP1 RAB20 RAB26 RAB30 RAB36 RAB38 RAB39B RAB3A RAB9B RAD51AP1 RAD54L RAI14 RALA RALGPS2 RALY RAMP1 RANBP6 RAP2B RARRES1 RASAL2 RASEF RASGRF2 RASGRP1 RASGRP3 RASL10B RASSF2 RASSF4 RASSF5 RASSF8 RAVER2 RBBP8 RBFOX2 RBKS RBM24 RBM47 RBMS3 RCHY1 RDH10 RECK REEP3 REEP4 RETREG3 RFC3 RFC5 RFTN1 RFTN2 RFXAP RGCC RGL1 RGMB RGS17 RGS20 RHBDD2 RHBDF2 RHOBTB3 RHOJ RHOU RHPN2 RIBC1 RIGI RIN1 RIN2 RIN3 RIPOR2 RIPOR3 RITA1 RMDN1 RNASEH1 RND2 RND3 RNF122 RNF128 RNF13 RNF138 RNF144B RNF150 RNF152 RNF168 RNF182 RNF227 RNFT1 ROM1 RPGRIP1L RPL15 RPL7L1 RPS6KA2 RRAS2 RRBP1 RRM2 RSRC1 RUNX2 RXFP1 S100A16 S100PBP SACK1D SACS SAMD14 SAMD15 SAMD3 SAMD4A SAMD8 SAMD9L SAPCD2 SAV1 SBK1 SBSN SCAI SCAP SCARB1 SCARB2 SCD5 SCFD2 SCG2 SCYL3 SDF2L1 SEC14L2 SEC16B SEMA3B SEMA3C SEMA4C SEMA4F SEMA6D SEMA7A SERINC2 SERINC5 SERPINB1 SERPINB2 SERPINB6 SERPINB7 SERPINB9 SERPIND1 SERPINE2 SERTAD3 SERTAD4 SETD7 SFR1 SFXN5 SGIP1 SGK1 SGMS1 SGMS2 SGO1 SGPL1 SH2B3 SH3KBP1 SH3RF1 SH3RF2 SH3TC1 SH3TC2 SHANK1 SHANK2 SHC1 SHC4 SHCBP1 SHE SHPK SHROOM1 SHROOM2 SIDT2 SIGLEC15 SIN3A SIPA1 SIPA1L2 SIPA1L3 SIX1 SIX4 SKAP2 SKIL SKP2 SLC10A5 SLC11A2 SLC15A3 SLC16A12 SLC16A6 SLC17A9 SLC1A1 SLC1A5 SLC1A7 SLC20A1 SLC22A23 SLC23A3 SLC25A13 SLC25A15 SLC25A4 SLC25A43 SLC26A2 SLC26A6 SLC27A2 SLC28A3 SLC29A4 SLC30A1 SLC30A6 SLC35A3 SLC35A4 SLC35C1 SLC35D4 SLC35E4 SLC37A2 SLC37A3 SLC38A12 SLC38A4 SLC38A6 SLC41A2 SLC44A1 SLC44A2 SLC45A3 SLC4A4 SLC4A8 SLC5A3 SLC6A9 SLC7A11 SLC7A14 SLC7A2 SLC7A5 SLC7A6 SLC7A8 SLC8B1 SLC9A9 SLIT2 SLIT3 SMAD3 SMAD6 SMAD9 SMAP2 SMIM10 SMPD3 SNAI1 SNAP25 SNX12 SNX16 SNX24 SOCS1 SOCS2 SOD3 SORCS2 SOWAHD SOX5 SOX8 SP140 SPA17 SPAG5 SPATA17 SPATA24 SPATA33 SPC24 SPHKAP SPMIP4 SPON2 SPOP SPPL2A SPRED3 SPRING1 SPRY4 SPRYD3 SPRYD4 SPTBN4 SPTLC2 SQOR SRD5A3 SRPX2 SRRM3 SSH2 SSPN SSU72 ST3GAL2 ST3GAL5 ST6GAL2 ST6GALNAC5 STARD13 STAT1 STC1 STEAP2 STK33 STMN1 STMND1 STRIP2 STXBP6 STYK1 STYX SULF1 SULF2 SULT1C2 SUMO2 SUPT3H SWAP70 SYDE2 SYN1 SYNC SYNJ1 SYNJ2 SYNPO SYNPO2 SYT1 SYT16 SYT7 SYTL5 TACC2 TACC3 TADA2B TADA3 TAF13 TAF4 TAF5L TAFA5 TAGLN TARS3 TASP1 TBC1D14 TBC1D16 TBC1D9B TBCEL TBL1XR1 TCEAL1 TCF4 TCF7 TCF7L2 TCIRG1 TCTA TDG TECPR2 TEK TEKTIP1 TENM2 TENT5A TENT5B TES TET3 TEX29 TFB1M TFPI TFPI2 TG TGFB1 TGFB2 TGFBR2 TGFBR3 TGIF1 TGM2 THAP12 THEMIS2 THOC5 THOC6 THSD4 TICRR TIGD1 TIGD7 TIMP3 TIPE3 TJP2 TK1 TKFC TLE3 TLNRD1 TLR6 TM4SF1 TMBIM1 TMC7 TMCO1 TMED2 TMEM106A TMEM106B TMEM107 TMEM119 TMEM130 TMEM138 TMEM154 TMEM156 TMEM158 TMEM170A TMEM171 TMEM177 TMEM178A TMEM178B TMEM217 TMEM221 TMEM225B TMEM231 TMEM233 TMEM240 TMEM245 TMEM250 TMEM255A TMEM35A TMEM41A TMEM47 TMEM52B TMEM62 TMEM63B TMEM97 TMPO TMSB15B TMTC1 TMTC2 TMX1 TNC TNFRSF10A TNFRSF10B TNFRSF19 TNFSF15 TNFSF18 TNFSF4 TNRC6C TNS1 TOP2A TP53BP2 TP53I11 TPBGL TPD52L1 TPK1 TPST2 TPX2 TRAF5 TRAPPC2 TRHDE TRIB3 TRIM14 TRIM6 TRMT9B TROAP TRPA1 TRPC3 TRPC4 TRPC6 TRPM8 TRPV2 TSEN15 TSHZ1 TSLP TSPAN13 TSPAN14 TSPAN2 TSPAN5 TSPAN9 TSPYL4 TTC21A TTC29 TTC39C TTC7A TTLL12 TTLL7 TTPAL TUBB2A TUFT1 TUSC2 TUSC3 TVP23B TXLNB TYMS TYRO3 UBA7 UBALD2 UBAP2 UBASH3B UBE2C UBE2E3 UBE2G2 UBE2O UBE2S UBLCP1 UCN2 UCP2 UFM1 UGCG UHRF1 ULK4 UNC13B UNC5B UPP1 URI1 USP14 USP51 USP53 UTP14C VAC14 VAMP3 VASH1 VAT1L VDR VEGFA VEPH1 VGLL3 VLDLR VMA21 VMAC VPS13A VSIR VWF WDR62 WDSUB1 WLS WNK3 WNT2 WNT9A WSB1 WTIP WWC2 XDH XKR5 XXYLT1 XYLT2 YWHAH ZBED2 ZBED3 ZBED8 ZC3H6 ZCCHC10 ZCCHC14 ZCCHC18 ZCCHC8 ZDHHC13 ZDHHC18 ZDHHC4 ZDHHC9 ZFP36 ZFP36L2 ZFPM2 ZMIZ2 ZNF106 ZNF107 ZNF138 ZNF160 ZNF175 ZNF215 ZNF28 ZNF283 ZNF30 ZNF324B ZNF347 ZNF367 ZNF395 ZNF396 ZNF415 ZNF420 ZNF468 ZNF480 ZNF487 ZNF488 ZNF491 ZNF507 ZNF519 ZNF521 ZNF525 ZNF528 ZNF566 ZNF578 ZNF583 ZNF610 ZNF611 ZNF652 ZNF665 ZNF675 ZNF680 ZNF681 ZNF684 ZNF697 ZNF701 ZNF703 ZNF714 ZNF718 ZNF721 ZNF736 ZNF76 ZNF761 ZNF765 ZNF786 ZNF808 ZNF813 ZNF845 ZNF879 ZNF880 ZNF93 ZSWIM5 ZSWIM6

Column: media-5.xlsx-DEGs-626_siNT125_vs_siNTveh
Genes (534): ACAA2 ACKR3 ACTC1 ACVR1C ADAM19 ADAMTS15 ADAMTS4 ADAMTS5 ADAMTS6 ADAMTSL1 ADGRE5 ADHFE1 ADORA2B AFAP1L2 AGFG2 AHI1 AK5 AKAP6 AKAP9 AKR1B1 AKR1C1 AMOT AMOTL2 ANKFN1 ANKRD1 ANKRD12 ANO4 APBB1IP APC APCDD1L APOL6 APPL2 ARHGAP10 ARHGAP18 ARHGAP20 ARHGAP22 ARHGAP24 ARHGAP9 ARHGEF28 ARID3B ARID4A ARID5A ARSJ ASNS ASPM ATP8B1 ATRX AVIL AVPI1 B3GALT2 B4GALNT1 BACH1 BCAT1 BCL2 BCL2L11 BMP4 BMP6 BNC1 BOC C15orf61 C1GALT1 C1QTNF5 C1orf115 C8orf88 CA12 CABLES1 CALB2 CAMKK1 CARD10 CASS4 CAVIN2 CBLB CCBE1 CCDC121 CCDC122 CCDC33 CCDC80 CCDC81 CCN4 CD40 CD82 CDC42EP2 CDC42EP3 CDH6 CDK6 CDKN2D CEBPB CEMIP CENPE CENPF CGNL1 CHSY3 CLCF1 CMC4 COL10A1 COL11A1 COL13A1 COL14A1 COL16A1 COL18A1 COLGALT2 CORO2B CPA4 CPE CPM CPNE7 CREB5 CRYBG1 CSF1 CSF2RB CTDSP2 CYGB CYP1B1 CYP24A1 CYP26B1 CYP3A5 CYP3A7 CYTH4 DACH2 DCLK2 DDIT4 DDX60L DGKI DIO2 DMD DNAJB4 DOCK10 DOCK2 DPP4 DPYSL3 DRP2 DSP DST DTNB DYNLT5 E2F7 EEPD1 EFL1 EFNB2 EGF ELAPOR2 ELFN2 ENOX1 ENPP2 EPHA4 ERMP1 ETV1 ETV5 EXPH5 F2RL2 FABP4 FADS3 FAIM2 FAM117B FAM20C FAM241A FBLN2 FBXL7 FCMR FCRLB FER1L6 FGD4 FHIP1A FILIP1L FMN1 FOXF1 FOXL1 FOXP1 FRMD5 FZD1 FZD7 G0S2 GABRE GALNT3 GATA6 GCLC GDF6 GDPD5 GFRA1 GK GLYAT GMPR GNA14 GOLGA4 GPAT3 GPN1 GPR68 GPRC5B GREM2 GRIA4 GRPR GSX2 H2BC15 H2BC21 HAPLN1 HAS2 HCN2 HDAC9 HES1 HEY1 HGF HHEX HHIP HIVEP3 HLX HRCT1 HS3ST3A1 HS3ST3B1 HSD17B6 HSPB8 HTR2B HTRA4 HUNK ICA1L ID4 IFIT1 IFIT2 IGF2BP3 IGFBP3 IGFBP6 IGFL3 IL12A IL16 IL1B IL6 INHBB INSYN2B INTS6L IRF1 ITPR1 JCAD JDP2 JUNB KBTBD8 KCNE4 KCNK2 KCNMA1 KCNS2 KCTD4 KIAA1217 KIAA1958 KIF14 KIF20B KIT KLF11 KLF4 KLHL5 KPRP KRT80 KRTAP4-8 LACC1 LAMA4 LBH LCE2A LCE2C LCTL LFNG LGALS9 LHCGR LIF LMNTD1 LPCAT2 LPXN LRATD1 LRRC1 LRRC20 LRRC75B LRRK2 LRRN4CL LRRTM3 LURAP1L LXN LYST LZTS1 MALL MAMDC2 MAN1C1 MAP1A MAP2 MAP3K14 MAP3K15 MAP3K7CL MAP3K8 MAPK13 MCC MCOLN3 MELTF MEST METTL21A MEX3B MFSD2A MKX MLPH MMP16 MMP24 MMP3 MN1 MOSMO MTHFD2 MYBL1 MYCL MYO5B MYPN NANOS1 NAV2 NBL1 NDRG4 NDUFA12 NECAB1 NEFM NES NFE2L3 NFIL3 NFKBIA NFKBIZ NHSL2 NID2 NINJ1 NIPAL4 NLK NLRP1 NPC1 NPTX1 NPY1R NRG1 NSDHL NTHL1 NTNG1 NXNL2 ODAD2 OLFML2B OPCML OSR1 OSR2 OTULINL OXTR P2RX7 P3H2 PADI2 PAG1 PCDH10 PCDH19 PCDH9 PCK2 PCSK9 PDCD1LG2 PDE3A PDE4B PDE4D PDE5A PDGFA PDLIM1 PDP2 PDZD7 PELI1 PELI2 PER1 PER2 PHGDH PHLDA1 PLAT PLCB4 PLCD4 PLCXD3 PLEKHA7 PLEKHG4 PLPP4 PLXDC2 PMAIP1 POU2F2 PPP1R3C PRELID3A PRMT9 PRR5L PRRT4 PRUNE2 PSAT1 PSD3 PTCH1 PTGER4 PTPRK PURG RAB11FIP1 RAB3A RAB9B RALA RARA RARRES1 RARRES2 RASEF RASGRP1 RASGRP3 RASSF2 RASSF5 RAVER2 RCAN1 RDH10 RELL1 RGCC RGMB RHOJ RHOU RHPN2 RIN2 RIPOR2 RND2 RNF144B RNF152 RNF182 RNF227 SACS SASH1 SCFD2 SCG2 SELPLG SEMA3A SEMA3B SEMA3C SEMA3D SEMA6A SERINC2 SERPINB1 SERPINB2 SERPINB6 SERPINB7 SERPINB9 SERPINE2 SERTAD4 SH3TC1 SH3TC2 SHANK1 SHANK2 SHC4 SHE SHROOM2 SIX1 SIX4 SLC16A14 SLC16A6 SLC1A1 SLC1A5 SLC27A2 SLC28A3 SLC37A2 SLC38A6 SLC41A2 SLC4A4 SLC4A8 SLC68A1 SLC6A6 SLC6A9 SLIT2 SMAD3 SMAD6 SMPD3 SNAP25 SOCS1 SOCS3 SOD3 SPDL1 SPMIP1 SPP1 SPRY1 SPRY2 SPRY4 SQOR SRRM3 SSTR1 ST3GAL5 STARD13 STC1 STK38L STMND1 STRA6 STX1B STYK1 SULF1 SULF2 SULT1C2 SUSD6 SYT16 SYT7 SYTL2 SYTL5 TARS3 TBC1D19 TCF4 TCF7L2 TEK TENM2 TENT5A TENT5C TFPI TGFB2 TGIF1 THSD4 TIMP3 TM4SF1 TMCO4 TMEM119 TMEM178B TMEM97 TMSB15B TNFRSF19 TNFRSF1B TNFSF4 TNFSF9 TNS3 TRIM58 TRPC3 TRPM8 TRPV4 TSEN15 TSPAN9 TTC7A TTLL7 TUBA4A TUBB3 TUBE1 TXNDC11 VAT1L VEGFA VLDLR VMAC VSIR WDFY2 WDSUB1 ZBED2 ZCCHC18 ZFP36L2 ZNF365 ZNF419 ZNF474 ZNF786

Column: media-5.xlsx-DEGs-56_siVDR125_vs_siVDRveh
Genes (54): ADAMTSL1 ADIRF APOL1 ARC ARHGDIB ARID3B ARRDC3 BIRC3 C1QTNF2 CCL2 CDCA3 CDKN3 CSRNP1 DLX2 EGR1 ERN2 FOS FOXM1 GBP2 GRIA1 HBEGF ICAM1 IER5L IFI6 IL11 KDM6B KIF18A KIF20A LFNG LIF LMOD1 LPAR3 MAP3K14 MASP1 MIDN NEFM NFATC2 NFKBIZ NOTCH2NLC NUAK2 PHF13 PIM1 PTPRK RNF227 SFRP1 SHCBP1 SLIT2 SOX8 SPRY1 SYNPO TNC UBA7 ZNF425 ZNF844

Column: media-5.xlsx-DEGs_LigandIndependentOverlap-599_LigandIndependent_siNTvsiVDRonly
Genes (463): ABCA3 ACOT4 ACTC1 ADA2 ADAMTS1 ADAMTS15 ADCY5 ADGRE5 ADH1B AFAP1 ALDH4A1 ALPK2 ALS2CL AMACR ANKRD50 ANKRD9 ANP32E AP4M1 APOBEC3G APOL6 APRT ARAP3 ARHGAP11A ARHGDIB ARHGEF19 ARID3A ARID5B ARPIN-AP3S2 ARRDC2 ARRDC3 ASB3 ASB5 ASTL ATF3 ATOSA ATP6V0A4 ATP6V0E2 ATP8B3 ATRNL1 B3GALT2 B3GAT3 B4GALT7 B9D1 BACH1 BAK1 BCHE BCL3 BCL6 C20orf144 C2orf81 C3orf70 C6orf163 CACFD1 CADPS2 CAP2 CARD10 CASC3 CATSPER1 CAVIN3 CCDC117 CCDC33 CCDC89 CCL7 CCNE2 CCNJ CD248 CD2AP CD40 CD82 CDK15 CDK18 CDK2AP2 CEP41 CEP85 CERS6 CGB7 CHD9 CHSY1 CILK1 CKAP2 CLASP1 CLEC11A CLMB CLN6 CLSTN2 CNOT1 COL11A1 COL18A1 COLGALT1 COX5A CPED1 CRABP2 CSF2RB CTDSP1 CTDSP2 CUX1 CYB5R2 DCLK2 DCTPP1 DDX10 DDX60 DDX60L DIRAS2 DNAI4 DNAJB4 DNHD1 DOCK2 DORIP1 DPM3 DRC10 DRC2 DUSP23 ECE1 EDEM2 EEA1 EFNB2 EGR1 EID3 ENPP1 ENTPD6 EPG5 ERAP1 ERI2 ERMP1 ERN2 EXOC5 FAH FAM111B FAM167A FAM234B FAM53A FARP2 FAT4 FBXL19 FBXO33 FBXO46 FCRLA FGGY FHIP1A FICD FLRT2 FLRT3 FLVCR1 FOXD1 FRMD8 FRY G0S2 GALE GAPVD1 GDNF GEMIN8 GGA2 GLIS2 GMPR GNAL GNG12 GOLGA2 GPAT3 GPR150 GPR39 GPR68 GRHL1 GRIA4 GRPR GSE1 GSTO2 H2AJ H2BC4 HAPLN1 HDDC3 HEATR5A HERC6 HIC2 HIPK3 HMGA1 HS2ST1 HSD17B10 HSD17B13 HSF2 ICAM1 ICAM2 ID1 ID3 IFI6 IFIH1 IFITM1 IL15RA IL16 IL27RA IL32 IL6R IMMP1L INMT ISG15 ITGB3 JCAD JMJD4 JMJD7-PLA2G4B KALRN KAT6B KCNAB1 KCNH1 KCNJ12 KIF20B KLF2 KLF6 KLHDC8B KPRP KREMEN1 LEPROTL1 LIMS1 LIN7A LIX1L LMBRD2 LPP LRP12 LRRC2 LRRC20 LRRTM3 LYPD6B LYSMD4 MALT1 MAP3K11 MAPK13 MARCHF4 MARK2 MARS2 MBNL1 MC1R MCOLN3 MCRIP2 MED18 METTL18 MFAP3L MGAT3 MID1 MIF4GD MKI67 MPDZ MRPL17 MRTFB MSC MSI2 MT1E MT1X MTMR11 MTMR7 MTSS2 MTX3 MVB12A MX1 MYL3 NAALADL2 NAGPA NAP1L3 NBL1 NCLN NDST2 NECAB3 NEFL NEFM NF2 NFE2L3 NFIA NFKBIA NFKBIE NHLRC4 NID2 NIPA1 NOTCH2NLC NPHP1 NR1H3 NR4A2 NRARP NUAK1 NUDCD3 OAS2 OLFML3 OPHN1 PCDH18 PDCD2L PDE1C PDE2A PDGFB PDGFRB PEG10 PEX6 PFKFB2 PFKL PGAP6 PHETA1 PIAS2 PKP1 PLA2G12A PLA2G15 PLCB4 PLCXD3 PLEKHG4 PLIN2 PLK3 POFUT1 POGLUT1 PPP1R16A PPP6R3 PPT1 PRKAB2 PRKX PRMT2IP PRUNE2 PSMC3IP PSME1 PSTPIP2 PTGFR PTPRH PTPRK PURG QKI RAB7B RAC2 RADIL RB1 RBL1 RBM14-RBM4 RBMS1 RCAN1 RCAN2 RELB RFX7 RNF24 RNFT2 ROBO2 RPL22L1 RPS6KA6 RSF1 RTL10 RTP4 S1PR1 SCN3A SCN9A SEMA3A SEMA4B SEMA4G SEMA6A SEPTIN3 SFRP1 SFXN2 SFXN3 SH3BGRL2 SIGIRR SKA3 SLC11A1 SLC16A13 SLC17A5 SLC25A22 SLC37A1 SLC39A11 SLC39A6 SLC39A8 SLC43A1 SLC46A1 SLC66A1 SLC6A6 SLC7A7 SLC8A1 SLC9A7 SMURF2 SOX9 SPEG SPP1 SPSB2 SPTBN1 SS18L1 SSBP2 SSX2IP ST3GAL3 ST6GALNAC4 STAP2 STBD1 STING1 STMN3 STX1A SUSD2 SUSD3 SYTL2 TAC1 TAF3 TBC1D19 TBC1D8 TENM3 TEX12 TFAP2A TIGAR TIGD6 TKT TLE4 TLR4 TM4SF19 TMCO4 TMED1 TMEM101 TMEM132B TMEM164 TMEM204 TMEM205 TMEM64 TNFRSF1B TNFRSF6B TNFSF13B TNS3 TOR4A TPCN1 TRAF1 TRAF2 TRAF3 TRAF3IP2 TRAM1L1 TRIM45 TRIM47 TSKU TSNAX TSPAN15 TVP23A TWF2 TYMP TYW2 UFSP1 USP30 USP46 USP6NL UTS2B VASH2 VPS37C VWA1 WDR45 XYLT1 ZBTB3 ZBTB34 ZCCHC3 ZFC3H1 ZFP90 ZHX1 ZMYM3 ZMYND11 ZNF14 ZNF254 ZNF274 ZNF281 ZNF32 ZNF329 ZNF432 ZNF436 ZNF469 ZNF555 ZNF560 ZNF572 ZNF587B ZNF678 ZNF804A ZNF823 ZNF860 ZPLD1 ZSWIM4 ZXDB

Column: media-5.xlsx-DEGs_LigandIndependentOverlap-1411_siNT125vsiVDR125Only
Genes (1066): ABCA8 ABHD17C ABHD2 ABLIM3 ABRACL ABT1 ACAA2 ACKR3 ACSS1 ACTBL2 ACTN1 ADAMTS5 ADAMTSL1 ADAMTSL5 ADGRB1 ADHFE1 ADORA2B ADPRH ADRA2C AEBP2 AFAP1L2 AGFG2 AHI1 AHNAK2 AK5 AKAP13 AKAP19 AKR1B1 AKR1B10 ALG3 ALPK3 ALX1 AMER1 AMOTL2 AMPD3 ANKRD18B ANKRD44 ANO4 APBB1IP APC APCDD1L APPL2 AQP11 ARHGAP10 ARHGAP18 ARHGAP20 ARHGAP24 ARHGAP9 ARHGEF28 ARHGEF3 ARID3B ARID5A ARL10 ARL2 ARL4D ARMC9 ARMCX4 ASAP3 ASNS ASPNAT ATCAY ATF7 ATG4D ATOSB ATP11A ATP13A1 ATP6V1A ATP8B4 ATP9A AVPI1 B3GNT2 B4GALNT1 BAMBI BANK1 BAZ2A BBS10 BCAT1 BCL2 BCL2L12 BEND7 BIRC5 BLM BMP4 BNC2 BOC BORCS6 BRIP1 BRWD3 BST1 BTN2A2 BZW1 C11orf91 C11orf96 C12orf56 C12orf60 C13orf46 C15orf61 C18orf32 C1GALT1 C1QTNF5 C1R C1orf174 C2CD2 C2CD2L C3orf80 C8orf88 C9orf40 CABLES1 CALB2 CALHM2 CAMKK1 CARD9 CARMIL1 CARNMT1 CASK CASP4 CASS4 CAVIN2 CBLB CCDC102A CCDC121 CCDC122 CCDC134 CCDC146 CCDC17 CCDC184 CCDC68 CCDC80 CCDC85B CCDC85C CCL2 CCN2 CCNB1 CCNB2 CCNF CCR1 CD109 CD200 CD22 CD44 CD72 CDA CDC34 CDC42EP2 CDC42EP4 CDCA2 CDCA5 CDH10 CDH24 CDHR3 CDK1 CDK20 CDK6 CDKN2AIP CDKN2B CDO1 CDR2L CEBPB CEBPD CEMIP2 CEND1 CENPH CENPM CENPV CEP89 CFAP70 CGNL1 CHRNA9 CIC CIP2A CLCF1 CLDN11 CLDN12 CLIC6 CLIP2 CMC4 CNN1 CNTN3 COL13A1 COL14A1 COL16A1 COL24A1 COL27A1 COL5A3 COL6A3 COL8A1 COLEC12 COMMD7 CORIN CORO6 COXFA4L2 CPA4 CPE CPM CPNE7 CPPED1 CRACR2B CREB3L2 CREB5 CRELD1 CRIP1 CRISPLD2 CSF1 CSF1R CSNK1D CTSC CUBN CXCL16 CYGB CYP24A1 CYP26B1 CYP3A5 CYP3A7 CYS1 DAAM1 DACH2 DACT3 DCBLD2 DCDC2 DDAH1 DDIAS DDIT4 DENND2D DENND3 DENND4C DGKI DHRS3 DLGAP5 DMD DMTN DNAH5 DNAJB1 DNAJC22 DNALI1 DOCK10 DOCK4 DOK6 DPF3 DPM2 DPP4 DPP9 DPYD DPYSL3 DRAXIN DRC9 DSP DTNB DTX4 DUSP18 DUSP5 DUSP7 DYNC1H1 DYNC2H1 DYNLT5 E2F1 E2F7 ECM2 EDEM1 EDEM3 EEPD1 EFL1 EFS EHD3 EIF1AD EIF4EBP2 ELAPOR2 ELL2 ELOVL6 EML1 EML5 ENC1 ENO2 ENOX1 ENTPD4 ENTPD7 EPHA4 EPHX2 EPOR EPSTI1 ERCC6L ERI1 ERICH1 ERV3-1 ETV1 EXO1 EXOSC6 EXPH5 F2R F2RL1 F2RL2 FABP4 FADS3 FAIM2 FAM117A FAM117B FAM124A FAM135A FAM171A2 FAM78B FANCD2 FBLN2 FBXL3 FBXL7 FBXO21 FBXO41 FBXO5 FCER1G FCHSD1 FCMR FES FGD4 FGF2 FHDC1 FHOD3 FMN1 FMNL3 FMO5 FOLR3 FOSL1 FOSL2 FOXC2 FOXF1 FOXL1 FOXM1 FOXO1 FOXP1 FRMD4B FRYL FSD1 FSIP1 FZD1 FZD7 GABRE GADD45B GALNT3 GATA2 GATA6 GATAD2A GBP1 GBP4 GCNT4 GDE1 GDPD5 GEM GFPT2 GINS1 GINS2 GINS4 GK GKAP1 GLA GLI1 GLYAT GMIP GNA12 GNA14 GNAQ GPC6 GPN1 GPR3 GPRC5A GPRC5B GPRIN1 GREM2 GRK2 GSTM5 GSX2 H2BC21 HASPIN HCN2 HDAC11 HDLBP HECW2 HELLS HERPUD1 HES1 HEY1 HHEX HHIP HIVEP3 HLX HMGB2 HNMT HOMEZ HOXA5 HOXB2 HOXB3 HOXB4 HOXB5 HOXD3 HRCT1 HS3ST3B1 HSD17B6 HSPB8 HTR1D HTRA4 ICOSLG ID2 IER5 IER5L IFIT1 IFIT2 IFT122 IFT88 IGDCC4 IGF1R IGF2R IGFBP6 IGFL3 IKBKG IL11 IL13RA2 IL1B IL1RAP IL21R IL6 IL6ST IMPA2 INF2 INPP4B INPP5A INPP5B INSC INSYN1 INSYN2B INTS6L IPCEF1 IQCH IQCJ-SCHIP1 IQCK IQGAP1 IQGAP2 IQGAP3 IQSEC2 IRAK2 IRF1 ITGA11 ITGA5 ITGA6 ITGB5 ITPKA ITPKC ITPR1 IVNS1ABP JAG1 JDP2 JUNB KANTR KCNC4 KCNJ15 KCNJ2 KCNK6 KCNMB4 KCNS2 KCTD15 KIAA1549L KIAA1755 KIAA1958 KIF11 KIF13A KIF13B KIF18A KIF2C KITLG KLF10 KLF11 KLF4 KLHL29 KLHL5 KLLN KMT5A KNL1 KNSTRN KPNB1 KRT14 KRT15 KRT18 KRTAP4-8 KYNU L3HYPDH LACC1 LACTB2 LAMA4 LAMC2 LASP1NB LCA5 LCE2A LCOR LGALS9 LHCGR LIF LIMS2 LINS1 LMNTD1 LONRF2 LOX LOXL3 LPCAT2 LPXN LRFN3 LRP5 LRRC1 LRRC17 LRRC25 LRRC42 LRRC75B LRRC8A LRRC8D LRRD1 LTBP1 LURAP1L LYNX1 LYPD1 LYRM9 LYST LZTS1 MACC1 MAD2L1 MAFB MAFF MAIP1 MALL MALSU1 MAN1C1 MANBAL MANSC1 MAP3K13 MAP3K14 MAP3K5 MAP3K7CL MAP3K8 MAP4K2 MASP1 MATCAP1 MATN2 MB21D2 MCAM MCC MCTP1 MED11 MED30 MEIS1 MELTF METTL21A MFSD2A MGARP MGLL MGRN1 MIDN MILR1 MIPOL1 MIS12 MIS18A MKNK1 MKRN1 MKX MLPH MMP10 MMP16 MMP27 MMP3 MN1 MNS1 MOSMO MPND MPP7 MRAP2 MRGPRF MROH8 MSH6 MSN MST1 MTCL1 MTCP1 MTHFD2 MTMR9 MXD4 MYC MYCL MYO1D MYO5B MYO7A MYOZ2 MYPN NABP1 NACC1 NANOS1 NAV1 NAV2 NBPF3 NCAPD2 NCAPG NCAPG2 NCEH1 NDFIP2 NDRG4 NECAB1 NEDD4 NEIL3 NEURL1B NFIL3 NFKBID NFYB NGF NHS NIPAL4 NKIRAS2 NLRC5 NLRP1 NOL4L NPAS4 NPC1 NPHP4 NPM2 NPM3 NPR1 NPTXR NPY1R NRG1 NRP1 NRP2 NRROS NRXN3 NSDHL NTF3 NTSR1 NUDT21 NUFIP2 NXNL2 ODAD2 ODF2L OGFRL1 OIP5 OLFM2 OLFML2B OPN3 OSR2 OSTF1 P3H2 P3H4 P4HA3 PAFAH2 PALLD PALM PANX2 PAPPA2 PARP8 PBDC1 PCDH9 PCDHB16 PCDHB9 PCDHGA1 PCDHGC4 PCK2 PCSK9 PCYT1A PDE3A PDE4B PDE4DIP PDE5A PDGFA PDGFC PDGFRL PDLIM1 PDLIM2 PDZD7 PELI1 PEMT PFKFB4 PGA5 PGBD4 PGM2L1 PHGDH PHLDA1 PHYHIP PHYKPL PIDD1 PIGA PIGV PIK3CD PIK3R1 PIM1 PIMREG PIP5K1C PIPOX PITPNC1 PITPNM2 PKMYT1 PKN3 PLAC9 PLAT PLB1 PLEKHA7 PLEKHG2 PLEKHG4B PLEKHH1 PLEKHH2 PLEKHN1 PLEKHO2 PLK2 PLOD2 PLPP4 PLXNA1 PMAIP1 PNP POC1A POLR1G PPARGC1B PPM1D PPP1R14C PPP1R3B PPP3CA PRC1 PRELID3A PRKCD PRKD1 PRLR PRMT9 PRPH2 PRR11 PRR5 PRR5L PRRT4 PRRX1 PRRX2 PSAT1 PSD3 PSIP1 PSMG4 PTCH1 PTGDS PTGER2 PTGES PTGS1 PTN PTPRE PTPRF PTPRR PTTG2 PVR PWWP3B QRFP RAB11FIP1 RAB20 RAB26 RAB38 RAB39B RAB3A RAB9B RAD51AP1 RALGPS2 RAMP1 RANBP6 RAP2B RARRES1 RASAL2 RASEF RASGRF2 RASSF2 RASSF4 RASSF8 RAVER2 RBBP8 RBMS3 RCHY1 RDH10 RECK REEP4 RFC3 RFTN1 RFTN2 RGCC RGL1 RGMB RGS20 RHOJ RHOU RIPOR2 RND2 RNF122 RNF128 RNF144B RNF152 RNF168 RNF182 RNF227 ROM1 RPGRIP1L RPL15 RPS6KA2 RRBP1 RSRC1 RUNX2 RXFP1 SACS SAMD14 SAMD3 SAMD9L SAPCD2 SBK1 SBSN SCAP SCFD2 SCG2 SCYL3 SEC14L2 SEC16B SEMA3B SEMA3C SERINC2 SERINC5 SERPINB1 SERPINB2 SERPINB6 SERPINB7 SERPINB9 SERPINE2 SERTAD3 SERTAD4 SFR1 SGIP1 SGK1 SGO1 SH3KBP1 SH3RF2 SH3TC2 SHANK1 SHANK2 SHC1 SHC4 SHCBP1 SHE SHPK SHROOM1 SHROOM2 SIDT2 SIGLEC15 SIPA1 SIPA1L2 SIPA1L3 SIX1 SIX4 SKAP2 SKIL SLC10A5 SLC15A3 SLC1A1 SLC1A5 SLC1A7 SLC23A3 SLC25A15 SLC25A4 SLC26A2 SLC26A6 SLC27A2 SLC28A3 SLC35A4 SLC38A6 SLC41A2 SLC44A2 SLC45A3 SLC4A4 SLC4A8 SLC6A9 SLC7A11 SLC7A14 SLC7A5 SLIT3 SMAD3 SMAD6 SMAP2 SMPD3 SNAP25 SNX24 SOCS1 SOD3 SORCS2 SOWAHD SOX5 SP140 SPAG5 SPATA17 SPATA24 SPATA33 SPC24 SPHKAP SPMIP4 SPON2 SPOP SPRED3 SPRYD3 SPTLC2 SQOR SRPX2 SRRM3 SSH2 ST6GAL2 ST6GALNAC5 STARD13 STK33 STMND1 STRIP2 STYK1 SULF1 SULF2 SULT1C2 SUPT3H SWAP70 SYDE2 SYN1 SYNJ1 SYNJ2 SYT1 SYT16 SYTL5 TACC3 TAF4 TAF5L TAGLN TARS3 TASP1 TBC1D16 TBL1XR1 TCF7L2 TCIRG1 TECPR2 TEK TEKTIP1 TENM2 TENT5A TET3 TEX29 TFB1M TFPI TG TGFB1 TGFB2 TGIF1 TGM2 THOC6 THSD4 TICRR TIGD7 TIPE3 TJP2 TK1 TLNRD1 TLR6 TM4SF1 TMBIM1 TMEM106A TMEM106B TMEM119 TMEM154 TMEM170A TMEM171 TMEM178A TMEM178B TMEM217 TMEM221 TMEM225B TMEM240 TMEM255A TMEM63B TMPO TMSB15B TNC TNFRSF10A TNFRSF19 TNFSF4 TNRC6C TP53I11 TPD52L1 TPK1 TPST2 TPX2 TRAF5 TRHDE TRIB3 TRIM6 TRMT9B TRPC3 TRPM8 TSEN15 TSPAN13 TSPAN14 TSPAN5 TSPAN9 TSPYL4 TTC21A TTC39C TTC7A TTLL12 TTLL7 TTPAL TUBB2A TUSC2 TYMS TYRO3 UBA7 UBALD2 UBAP2 UBASH3B UBE2C UBE2E3 UBE2S UCN2 UCP2 UHRF1 ULK4 UNC13B UNC5B URI1 USP51 USP53 UTP14C VAC14 VASH1 VAT1L VEGFA VPS13A VSIR VWF WDSUB1 WNK3 WNT9A WSB1 WTIP XDH XKR5 XXYLT1 ZBED2 ZC3H6 ZCCHC14 ZCCHC18 ZCCHC8 ZDHHC13 ZFPM2 ZMIZ2 ZNF107 ZNF138 ZNF160 ZNF175 ZNF215 ZNF283 ZNF396 ZNF487 ZNF488 ZNF519 ZNF521 ZNF525 ZNF566 ZNF665 ZNF675 ZNF680 ZNF681 ZNF684 ZNF701 ZNF703 ZNF714 ZNF736 ZNF76 ZNF879 ZNF880 ZNF93 ZSWIM6
